Gene lists read by software from the paper's tables and supplementary files (Rummagene). Names were converted to human gene symbols, whatever the organism studied; row order is not kept.

Genes (6): RPL4, RPL27, RPS3, RPL13A, GAPDH, RPS18
Column: v1.xml-Table_1-Gene; ieag114_supplementary_data.docx-0-Gene

Paper: PMC13668882
